Source: Rummagene, which extracts columns of genes from supplementary tables. Genes are given as human symbols even where the study used another organism, and not in the table's order.

Genes (729): MAB21L1, PPARGC1A, ANKS1A, HILPDA, FKBP9, STAU2, RABGAP1L, INF2, TAOK2, JDP2, SLFN5, ANKRD12, STX8, MED18, PAQR5, EIF4G1, RALA, TRIM34, OGG1, HMGA1, HAS1, BNC2, PKIG, PKP4, DYNC1LI2, ARPC5, FAM76A, SMC1A, ARMCX4, GKAP1, HLX, APBB3, HOOK3, GNL3L, ARID5A, KLHL10, NDC80, NFXL1, HECTD4, RPS27, TBC1D8B, EXOG, NUS1, BPNT2, B3GALNT2, ARGLU1, CDC50B, GXYLT1, SVEP1, DHRS11, SLC5A3, STK32C, IL1RAP, TAF11, IGF2, TMEM250, ZNF37A, MYPN, MRPS22, PREB, TNXB, HP, AGO2, TRIM4, PURA, GCLM, LUM, NIBAN2, FITM2, MTARC2, TRAPPC6A, GDF15, ZNF451, LEO1, MDP1, IGF2BP3, PPP3CA, THAP3, DRAP1, SLMAP, MYOF, BMI1, PICK1, HERC2, POLH, KMT2D, CHD1, ANKRD36, IMPDH1, ARHGAP29, HUWE1, PTPMT1, BNIP3L, ASCC3, PCNX4, STEEP1, FAM171A1, TUG1, ATAD3B, BIVM, ZNF91, SLC38A5, SMG1, ATG5, GPR162, ZDHHC1, IL1B, RAMP1, PIBF1, MASTL, SPATS2, SP100, ZNF805, TMEM64, EP400, INHBB, GNB1L, BTN3A1, PTPN11, EHBP1, VGLL4, NFIX, SYCP1, POLR1A, FMO4, ZNF232, PRR4, GPALPP1, PDE4DIP, TIMM22, BCAP31, MAOB, ARSG, CNTLN, LPP, PTMA, PHF19, SDC4, DDA1, WDR24, STXBP5L, RPL22L1, HGF, FUT6, FAT4, SCAI, TUBB3, UCN2, DHRS7, SFRP4, EVA1A, ADAMTSL1, RHOV, PPT2, IFITM1, ZNF248, CHORDC1, EBPL, DST, ZNF766, AAMDC, UGGT1, FCGBP, NCAPG, UTP20, TPM4, SQSTM1, UPF2, MAP2, C9orf153, LARP6, ZFAND5, KANTR, CPT1C, YBX3, POP1, PTPN14, WSB2, ZRANB3, KAZALD1, GLIPR2, ATP2B1, PRRX2, PHF20L1, CDT1, SOX4, LEPROTL1, ZNF638, ENO2, NPHS2, CLK1, AIF1L, MORN2, RNF180, PDCD7, ID1, ALS2CL, ACIN1, CH25H, LDAF1, OR10J5, SCN8A, STARD5, ABCC3, NAP1L4, EXOC8, HSPG2, GRK5, UBE2H, MAVS, ZC3H11A, C1orf35, CCDC32, CD59, CCDC71L, ZEB1, NFIC, BAZ1B, ALCAM, EFEMP2, AP3M2, METTL1, HIP1R, SYNM, MRPS6, KLF11, SLC49A4, AIG1, CTSH, DYNC1H1, HPR, TPMT, BMP8B, SPMIP6, MDM4, CTSD, DENND10, ODF2L, KIF2C, TMEM242, CINP, L2HGDH, CCDC136, UBR4, ZGPAT, CFL2, DNAAF5, LAT2, AKR1B1, SLC29A3, DIAPH1, CPE, ZFC3H1, FAM91A1, TPP1, TARBP2, CXCL2, COL12A1, ZDHHC21, SLC16A12, SNAPC5, SUGCT, HSCB, RAB18, COBLL1, ANKRD11, MAP3K4, CCDC107, PARP1, FAM151A, JUN, ABHD5, STAG3, MYO5A, CFLAR, C19orf18, SMCR8, AGBL1, USP53, KIRREL1, BCL2, GUCA2B, MYCBP2, PDIA4, IRAG1, SCFD2, AMZ1, PATJ, ATG7, ATR, CTNNB1, MT-ND6, CYP2W1, MACF1, WDFY3, HOXC5, FAM120A, PABPC1, ZFHX3, ZKSCAN1, ASPM, FADS3, RBM25, LTBP1, CAPG, KHDC1, NUSAP1, C2orf76, ANKRD13A, DYRK4, MRPL57, AP5B1, BMS1, ZNF624, AGT, NDUFB9, SLC35F2, NAP1L3, KIAA0040, PDCD6IP, GPATCH8, SLC27A3, ZNF17, GABBR2, FTSJ1, CGREF1, SLC66A3, ILF3, GARIN1A, CYP1B1, UQCC3, PDPN, SLC25A51, CDC40, BCDIN3D, GPX3, HIPK2, TMEM167A, AFDN, PLAT, LEPR, KDM5B, FBXL17, SCRIB, RPL13, CDKN1B, TEAD1, FLNB, ZBTB43, FGD4, TPM3, CCL2, PTGER2, CHD9, MTSS2, SMARCA2, BMP6, SET, CEP350, RWDD3, CYB561, CYP51A1, AACS, SMAD5, ZNF844, ARHGEF2, SLC25A10, C3orf38, HMGCS1, RIN1, KCTD10, LHFPL2, FUT8, ZBTB1, ARIH2, CPEB2, PTP4A1, FNBP1, TNKS, FNIP2, PLCB1, SPI1, PTCH1, BACE1, ANKRD53, DONSON, BTBD7, RPSA2, PRPF40A, NHLRC3, AGO3, CNOT11, DNMT1, STMN2, PRKG1, FRMD4A, PLIN2, MTURN, GEM, STXBP4, MSH3, TBC1D1, F3, ARHGAP39, FJX1, GSG1, KMT2A, FGFR1, SEMA4F, TTBK2, SULF1, FBXO24, VOPP1, CYSTM1, LYRM7, SPMAP2L, ASPSCR1, CBL, KLF17, PER2, TRPV4, STEAP3, PATL1, WEE1, ZNF148, GPAM, NET1, ISCA1, YBX1, ASPH, RPS6KA4, UNC50, ABL2, INKA1, DMD, DIS3L2, OSBPL2, PLEC, LRP1, AAK1, BEX1, DNAJC21, EPS8, SCGN, NEK6, SQLE, SEPTIN6, VEZT, MARK4, CARD6, BTRC, ZHX3, ARHGAP35, ADCY1, HSP90AA1, SPRY1, CENPO, VIM, ARL4C, LAMTOR4, IL16, NCOR1, CECR2, PIAS1, HINFP, JAZF1, C8orf82, AKAP9, RC3H1, RSL1D1, ZUP1, DHDDS, TRAPPC3L, AK1, TPR, NSMCE1, BEST1, MCFD2, EPHX1, EN1, SPEN, LMO7, EPHA4, SORD, TET1, EFL1, ATXN2, AP1S2, CDK4, UBN2, PLTP, UGCG, HDDC3, ZBTB20, BAG5, CPT1A, SMNDC1, GFPT2, CTNNAL1, ZNF397, CDV3, ADGRB2, GEMIN8, ALPK1, RBFOX2, STRN, RSL24D1, PLIN3, ANKRD50, ARHGEF10L, SLC25A16, FKBP5, HSPA1L, TMEM40, TRAPPC2, SYNC, ABCC5, HIVEP3, ZDHHC11, ZFHX4, CHAF1B, SLC7A2, ZNF667, FTSJ3, CTTNBP2NL, LY6K, ZNF57, ZCCHC17, VMA12, EXOC3, TRPM7, PPIC, ANAPC16, CCDC177, PLEKHA1, LNPK, RCOR3, SDAD1, PARPBP, SLX4, BROX, SSPN, ZNF563, MYO9A, AKAP12, ZNF287, GALNT1, CD55, TSTD2, TPCN1, PDLIM1, HMGA2, ALDOC, MGST3, SYNJ2, DNAH11, MRPS16, ARAP1, CAVIN1, ITGA5, CNN3, ADRA2C, CDK14, SH3KBP1, GPR135, HMCN2, SMOC2, TIA1, BIRC5, MSTO1, TYW5, PLEKHF1, SUB1, MDN1, PSPC1, TNFRSF4, RPS6, KIF14, ELAPOR2, USP32, TCF25, RILPL1, GEMIN5, NCEH1, TTPAL, ZNRF1, UBE2O, LSM14A, BTD, ZFAND2A, BRCC3, DNAJB1, CA2, CETN3, ACBD5, PGBD3, FANCI, ITPRIPL2, BDKRB2, XRCC3, DLGAP4, ZNF572, CES1, PRIM2, AHNAK, VHL, SERPINA3, HPDL, DCUN1D4, EIF3A, MAP2K5, PMPCA, RFK, ZNF660, SNX29, PSMA2, DDIT3, WHAMM, CSF1, TBX3, ROR1, CENPT, SNX2, CDK11B, BDKRB1, LAMA5, SRRM2, TNFSF10, SRGAP2B, U2AF1L4, PCDHGA2, ZYG11B, STARD13, CENPF, ANKRD13B, RBIS, DNAJC4, ZNF644, HSPB6, ARHGAP24, SYCE3, GNAI3, RACGAP1, CCNI, ZNF763, XPA, USP10, IRF4, DNAL1, ASH1L, SCUBE3, ACAN, PTGIR, TIPE1, A2M, SLC25A1, HEXB, BTBD6, APCDD1, ZSWIM9, ALPL, KRT34, SACK1H, SOWAHC, ALDH4A1, S1PR3, LONRF2, FAM133B, SPATA13, NEU1, DRAM2, EPS15, MMP19, MIF4GD, HMGB1, DDN, BAG4, TTC17, C15orf61, PBX3, SRSF11, DAAM2, CREBBP, HSD11B1, GGH, IL6ST, PHACTR2, CDC37L1, ACAT1, BCLAF1, DOCK11, DIAPH3, LRTOMT, DCAKD, CCDC149, TAOK1, EXOC7, SCYL1, ISYNA1, AHNAK2, SYNE1, SCUBE2, PRKAG2, EEF1A1, DNAJB9, CEP250, NKTR, TMEM41B, COA5, TFPI2, CEP19, EBLN2, ANKRD36B, KMT2C, COLEC11, COL21A1, SNRPN, VCAM1, PCDHGA12, VPS13B, RPL32, VASP, PDZD8, CCL13, ALG11, CEP290, MOSMO, TMED10, SELENOW
Column: pone.0179583.s006.xlsx-RNA_BPS_at_10_µM-Symbol

Genes (1532): SDHD, SEC13, ACAD9, RBM3, HECTD4, PWWP2A, EEF1A1, SRP9, SLITRK6, PIH1D2, CASTOR1, PRAME, ODF2L, C10orf88, MTURN, CFLAR, CSTF1, LAMA5, CTNNA1, LYSMD1, PPIH, SPG7, CLP1, LMAN2, H4C4, RNF213, ZNF559, BMP8B, CCDC85A, MRPL22, CIAO1, SNX1, PAM, H4C1, SNRPB2, SPTAN1, RPS2, SLC35E2B, RHOB, MEIS1, PES1, HCFC2, SUMO1, RTCB, KIF13B, GUCD1, SRSF2, GORASP1, PPIA, MED15, ZNF83, PHLPP2, ATF6, UBE2T, QKI, ZFR, ZC3H11A, TTC5, VRK3, H4C15, ATP2B1, GBP6, RPS3, TRIO, CA2, CHORDC1, KATNAL2, SACM1L, DDX23, TARBP2, VSIR, MPDZ, PRPSAP2, SSB, OSBPL9, RABGAP1L, SPPL3, DCBLD1, IWS1, STOML1, UVSSA, MICA, PPM1D, CXCL2, KIRREL1, SIRT7, VDAC1, ATAD3A, DGKZ, ZNF101, WNT3A, PACSIN2, GAS6, VPS37D, FH, AAK1, PABPC5, HELZ2, PDGFD, DOLK, THRA, CATSPERH, WDR59, TUBGCP5, VAMP4, ZNF267, THOC3, TFPI2, YARS1, ERVMER34-1, NAT9, RBPMS, FGF2, ATP1B2, DOCK7, ADCY4, MAP3K2, LMTK2, TAPBP, PLXNA1, JDP2, ZDHHC11, PDCD4, FBN1, PLOD1, POGLUT2, GOLIM4, COL12A1, MRPL33, SNAI2, YBX1, HUWE1, RUNDC3A, KIF2A, TAFA2, EIF3B, HOMEZ, RMI1, MRPL51, PPP1CA, B3GALT4, TAGLN2, ATP9A, KLHDC4, TMEM106C, ELMO2, REEP3, GSK3A, SLC26A6, SEC16A, VTI1A, TRIM13, APBB2, SSPN, SLC38A2, METTL23, ANKMY2, ASL, PUM2, SCAI, NDUFV1, ACOT7, CD14, SEMA6B, TMEM267, PFDN2, CAD, ZMYND11, PEX13, MAFB, SIRT3, PABPC1, CAPRIN2, TNXB, RRBP1, GPX3, ZNF263, TRIM66, ZNF614, SPTY2D1, LRIG1, RPS6KA2, FAM13A, HDLBP, POFUT2, PIGX, UNC13B, MAVS, CKAP5, PKDCC, DAD1, MRPS16, FOXN2, UQCRQ, SET, GRK2, IL1R1, GHDC, FGFRL1, NAB2, FAM120B, SPRY4, ASXL1, PIGU, ATP2A2, PDIA4, TRAPPC14, FXYD1, SLC9D1, CTDSPL, QSOX1, TLE1, FARSA, NCR3LG1, PLAGL1, HNRNPAB, PLEC, EIF4E, APTX, PRRC2B, CAV2, SDHC, CTBP2, FBN2, RPL36A, MIPEP, SRP72, PDP1, TRIM33, PGAM1, CAMSAP1, SVBP, WDR82, EIF3L, NOP2, AGPS, GOLM2, SLFN5, TMTC3, CWF19L1, ZNF805, TUG1, VSTM4, ITGB5, DGCR2, PURA, AS3MT, DNAH1, NDUFAF8, CDK2AP2, MED7, OGA, MAOA, RSRC2, PGGHG, PAIP2B, CLIC4, PAG1, UBAP1L, KMT2A, SMIM26, ID1, SRXN1, HDGFL2, TIMM9, RCOR2, CASS4, LBR, TBC1D9, RRS1, CTNNBL1, SHLD2, BROX, DNAJC3, ELAC1, ARL2BP, FBH1, NUP98, EDEM3, MIEN1, NRBF2, THBS3, ZNF713, ABCC3, CCDC167, TAF12, CMSS1, CTNNB1, TCAF1, RBM39, NAV2, WASHC1, PSMD10, TROAP, RPL13A, ALG3, NMB, TUBB2A, RNH1, SLC41A3, DVL2, ALYREF, ADPRH, SPMIP6, ZNF345, SCML1, KAT8, CNNM3, GOLM1, SNRPE, PIDD1, PRMT1, AIDA, XPO6, C1R, CD163, SLC2A4RG, MRPS28, MYO5A, CTSL, MAN1B1, SMARCB1, C6orf89, DNAJA1, USP11, PTPN14, TIMM22, TTLL11, DCAF13, RNF115, IK, RASD1, SFPQ, TSPYL1, UBE2R2, YWHAH, DIS3L2, MBTPS1, VPS13D, NFIX, ERCC4, ANKRD36B, CHMP4A, CALB2, GALNT11, ZNF776, VTA1, FAM20C, LRRFIP1, MDN1, UHRF2, URB1, NDN, TBCD, GSDMB, SMCR8, BEX1, AFF4, DHX58, TRPS1, LSM14A, MED25, ZNF248, MRPL48, CNDP2, PHC3, SECISBP2, IRAG1, HILPDA, ZNF217, STX4, KHDC1, MIDN, PPTC7, SNRPD3, ZNF671, ZNF85, CECR2, CPNE7, TNRC18, NINL, WNK1, TBCEL, RFESD, DEPP1, STT3A, SLC29A3, CCDC174, HAPSTR1, WDR46, ROCK2, SNRPF, IST1, RBX1, TAB2, RFX5, PINLYP, MAGT1, AHCYL1, RRP12, NCBP3, MFAP5, ZNF692, COLEC11, CLDND2, ZZEF1, ADRA2A, VDAC3, SLC25A22, KANK3, NOL4L, NRBP2, MITF, DENND1B, PDE7B, DNAAF19, OST4, AGAP3, ARHGAP29, NXF1, ZMYM3, ERLIN2, MMGT1, MAP3K14, CCNL2, MEAF6, RPSA2, RALBP1, SEC11C, F3, AURKAIP1, NDFIP1, TMEM50A, CDC42SE1, HMGB2, ACAN, TNFRSF1A, PTPRS, ZFP36L2, PCDH18, PHLDB1, PRPSAP1, PAMR1, MRPS5, RAB29, HTT, PIN4, PROCR, RANBP3L, SP100, TRIM6, NOL10, TUBB, SPEG, TLN1, DDX19B, COMMD6, PRMT3, FMNL2, G3BP1, MRPS22, NDUFB2, DZIP3, PXYLP1, RABGEF1, FCGBP, SPIN1, GBA2, CYSTM1, ZNF445, KIAA1143, SECISBP2L, NOL11, LFNG, KANSL3, PAPPA, TUBA1B, AP2A2, KIF3C, EIF3A, ANKRD13A, NFKBIA, ARL6IP4, FMO1, STK11, SNRNP40, FUT8, TSNAX, ZNF605, TWIST2, VPS39, MRPL52, OGG1, RGS5, SRRM3, TIGD6, ZSCAN2, NUP50, C1orf35, PFKP, MRPS14, RGS4, BPNT2, ZNF526, ATP7A, ADPGK, UBE2Z, ZFHX4, VHL, WDR97, MARCHF6, WBP11, THOP1, STYX, PEX39, VPS41, SCN8A, ZNF763, FAM219B, USP13, UBAP2L, RBM10, KRABD2, LASP1, CES1, L2HGDH, ARHGEF28, HIVEP3, MSH5, ATP5MJ, ERMARD, BEST2, BNC1, CCNG2, TCEAL8, EDARADD, VPS8, ISG15, SDHAF3, COPS9, CPED1, TOB2, COL6A3, PDCL, TTC21A, TLNRD1, HYPK, SPSB2, PALLD, TMEM171, IFI30, MGLL, ZFPM1, TMEM230, SPECC1L, UBE2H, LAMTOR5, TMEM208, NUDT19, DDB2, MPIG6B, YLPM1, P3H3, KNOP1, ELAPOR2, SUMO2, AFF1, NFAT5, ZNF133, SKA2, SCOC, RILPL1, MED4, ALDH4A1, SLC35E4, AHNAK, MCFD2, STARD13, CCDC7, ABHD2, GFPT2, FJX1, AK4, CEP131, LAT2, RPP25L, CDKN1B, PEX26, ZNRF1, KLHL20, FNIP2, CDR2, EFNB1, DDX51, CANX, MIER3, TRIM11, GEMIN5, USF2, ADO, GAPDH, CLTB, SIN3A, RHBDF1, SYDE2, COX6B2, POLR2I, PSMA1, CDV3, DPM2, LSP1, GJD4, AP3D1, DEPTOR, SH2B3, CELF1, HNRNPR, FRMD4A, GYG1, SLCO3A1, BRD10, ACD, RNF215, EDEM1, EIF6, INHBB, LY9, CXCL5, KMT2D, USP24, VEZT, SERPINE1, TNFSF12, ABCC10, GNA12, OBSL1, ACTR6, WDR90, MBD1, VCAN, H2AC20, SIRPB1, CCDC127, PDGFA, ELAC2, RARA, VCL, TP53BP1, FAM78A, GTF2A2, CCDC59, CARD6, SPEN, DYRK1A, ARPC5L, ADGRA3, SKP1, WNT3, C1orf54, CDC42EP4, D2HGDH, PCDHGA3, TRADD, AGPAT1, ARF1, ATP5F1A, EP400, TMEM109, COX8C, PRIM2, ZNF706, BMPR1A, RNF13, NISCH, SETD5, ABITRAM, MORN2, LRP1, ZFC3H1, FHIP2B, LZIC, MESD, RIGI, STK38, TUBA1A, ZNF516, SGSM2, SYNE2, SMARCA2, NAV1, SMIM30, KIAA1549L, TBC1D31, PABPC1L, KLHL12, ASRGL1, NME3, LRRC3, SIRAL2, GSPT1, CAVIN1, PTBP3, OTUD7B, NSUN5, GRK5, R3HDM2, STRN, TMED2, NPEPPS, HSPBP1, GSR, ELOVL6, NACC2, PPP2R5B, DBI, SURF4, ZNF639, TMEM59, THEM6, AKR1A1, SERINC2, SERPINH1, MICAL1, GCLM, PCNX4, FAM120A, TRPM7, MSTO1, LRRN3, DCXR, ZCCHC7, BRCC3, JAM3, RASAL1, RBMS1, DNAJA4, NAA40, ZNF281, ZBED11, CRIPT, FUZ, RACK1, KDM5B, POLA1, BCAR1, FZD1, IGIP, MIA3, ARID2, HBS1L, XPO7, NUDT4, METRNL, ZNF148, SMARCD1, ETFA, NDUFA12, SLC3A2, STXBP4, ZNF615, XPOT, MRPS17, YIPF2, CCDC149, IMMT, MLKL, HSPA12A, LIMD1, NUDT3, LEAP2, SIX1, BKGD, DCTD, BCL2L13, TERF1, UBE2E3, RNF180, FEM1C, SULF2, LAMA1, RPS6, LYPLA2, EAPP, PTMA, ALPK1, BST1, WDFY3, AP1B1, FAM120AOS, SLC10A3, ZNHIT3, NEDD8, NPL, UNG, WDR26, CHIC2, SELENOW, PSMD7, EGFLAM, AP3S2, FAM114A2, ITPR3, ATP5MF, SLC43A2, ROM1, RNASEH1, LTBP1, IPPK, GFPT1, XRN2, SUN1, FXN, KLHDC9, ZEB2, AAMDC, AMT, PRDX3, KBTBD13, HEXA, L3MBTL2, H4C2, NOL6, AREL1, SIDT2, MAP2K4, AMZ1, HENMT1, ABCA9, CYRIB, TRIM24, MYO1C, CNTD1, PPP1R2, GPD1L, ZNF600, ADAMTSL1, COA3, TXLNG, ANKRD40, EXOC3, MXRA7, PDXK, EIF4G1, EPS15, RASA1, FAM151A, COMMD1, SSR1, RERE, LZTS2, FAM171B, ZNF384, BICRAL, PITRM1, KLHL22, UFM1, DGAT2, GOLGA6L7, PRRC1, MTARC2, RHOC, PPIP5K1, SCYL2, CCNI, ZNF544, KANSL2, NTN1, SLC16A12, FOXP1, UPF3A, PUM3, TMEM170A, TM9SF4, PARP1, SOBP, UBIAD1, ITPRIP, MAP4, RAB12, SMOC2, BAG4, MLXIP, ARHGAP19, SLC68A1, FAT1, IFITM2, CHPF, C6orf47, ZNHIT2, PIK3C3, EIF1AD, SMG1, WWC3, ZNF189, TPM3, GK5, NCOR2, TCF25, STIP1, TRIM8, UTP15, ZNF543, BCAP31, AP3S1, ZNF266, CREB3L2, RUFY1, PGM3, YWHAQ, KAT2A, B3GNT2, SLC35E1, C10orf143, MLF2, ZNF682, COA5, RPS17, MGA, FUT6, PPP1R14B, AKAP10, USP34, PRDX2, ILF3, LGMN, NDUFS6, HMBOX1, DPP9, PRKDC, ADCY6, AMPD2, CTDNEP1, SDAD1, SAR1B, DKK3, LOXL4, PMPCA, FAM32A, CASP10, LAT, NSF, NOL12, LMO7, SLC25A51, C6, INO80, COPZ1, NDUFC2, CNOT4, AFG3L2, TOP1, DOLPP1, DGKQ, COX7B, PRMT2, ZNF787, EDEM2, ARPC1B, LHFPL6, VTN, FBXO46, ABCF1, TOR1AIP1, CST5, DRD4, IFT46, TPRN, GLIPR1L2, UPF2, FRMPD4, CORO1C, EXOC8, HIPK3, THAP11, ODF2, GNAL, ELK4, SLC2A6, HSPA8, MGRN1, MGAT4B, VARS2, CHRDL1, WBP1, PKD1L2, THAP1, AP5B1, ID4, SCYL1, SLX4, POLD3, TSPAN33, RBM43, LMBRD1, CDS2, SLC4A7, RPH3AL, PALD1, ULK3, PHF1, STK17B, RNF114, MICALL2, COA4, RCOR3, LPIN3, IGF2BP1, VGLL3, PLAU, LMBR1L, LMNA, GTF2F2, VOPP1, ZNF23, MARCHF5, NGRN, MIX23, SNX29, FKBP7, LAMTOR4, DHX37, LRP2, BORCS5, ASPRV1, TUSC2, LEPROTL1, PLCH2, VDAC2, SRRM2, REX1BD, SAC3D1, RMDN1, ANKRD11, MORC2, DLG1, HOOK2, AZIN2, ERBB2, RPL26L1, CHD4, PRPF40A, USP15, SETD2, PRDX1, DAAM2, PLAAT3, HSPE1, BTAF1, RIC8A, TSLIG3C, LPGAT1, MRPL19, GART, JAK2, RIOK2, H2AZ2, RPS21, TIPE1, UQCR10, ANXA11, KLF2, ABHD15, TUSC1, GARIN1A, TBL1XR1, EDRF1, MCM2, CD99, PRRC2C, ZNF652, PDIA5, BMP2K, VAT1, RABL2B, SLC25A6, CUL9, PRPF8, DYNC1LI2, EEF2, SNTB2, THOC5, STN1, ZNF292, INKA1, DDX6, MTA2, ACAT1, MRPS18B, TBXA2R, CSF1, ITGA10, PHC2, SNX27, MUL1, TVP23C, GIN1, RHEB, SZT2, CUL4A, WNT5B, ELF1, TNFRSF10B, AHNAK2, MID1, SLC25A16, FUNDC2, DHX38, CAPG, C11orf71, SKIC2, ASB7, MRFAP1, GSTM3, CAB39L, INVS, NSD3, LUC7L, SLMAP, EXOSC3, RPL13, TMEM254, RXYLT1, LGR6, SERPINA3, LIPC, LETM1, IGSF3, CXCL3, ARF5, CENPT, HAND2, CHD2, MT1X, DNAAF5, CRADD, NCOA3, SERPING1, EID2, VPS13B, H4C8, CHKB, C2CD2, SAFB, FOSL2, EOGT, TTC7A, ABL2, HOOK3, LRRC59, NMNAT1, RIOK3, COX16, GPATCH11, MAP3K6, LAMB2, CRK, EIF4G2, RGL1, RPIA, NOTCH2, HAS1, SDHAF1, EXOC7, FAM107B, TPCN1, SEC22B, TPM4, NFYC, UNC119B, PCID2, STAT5B, KDM4A, PREX2, TPD52L2, CACNB3, EBPL, CD302, TUBB8, RBM45, BNIP3L, SNRPD1, EIF4H, AOPEP, H4C12, MPV17, LARP1B, ACIN1, SZRD1, UNC80, PIR, TM9SF3, CHST12, HAT1, SORD, STEEP1, COL18A1, ZNF124, HERC2, FLNC, HIPK2, LRPAP1, NEK6, SUGP2, NDUFB1, CRTC1, RPS28, PANK1, TOP3B, FKBP9, CCDC47, PRKAG1, XRCC3, MRPL4, SAMHD1, TTC28, HMGA2, PLXNB1, COPG1, KMT2C, SLC48A1, SLC7A8, SERINC3, VPS35L, CIMIP2A, GSG1, AGRN, MRPL57, CEP170B, SRSF11, ZNF688, ANKRD12, ZSCAN32, SEC16B, DRC9, LNP1, EIF4EBP2, ZFYVE28, MORN1, VPS35, H4C5, AUTS2, ANKRD42, H3C15, KANK1, FAM241A, NDUFA3, RASL11A, POGLUT3, RNF130, ZFP91, MOK, FLNB, CPEB2, PLEKHG4, ZNF738, NOC2L, PDE4DIP, PAX7, COPS8, ERH, CYBC1, BCL2L11, LIG3, PET100, DR1, TMEM119, HSPG2, MAP3K12, BCL7A, PTPN18, PDCD7, SETD3, ARSG, GPBAR1, GPN3, SLC39A11, CCDC154, ZFYVE1, SNX15, PSMB1, POLR2E, L3MBTL1, SERPINA6, NFIA, GNPDA1, NAPG, MIER2, SH3BP5, DHFR2, IL1RAP, ZNF2, MGAT2, OGT, ALDH1A3, SCMH1, SPNS1, JAZF1, TRPC4AP, ABI1, SNX12, RSPH1, BBIP1, MTREX, SDHA, RABGGTB, VAPA, CEP250, AFDN, CDC34, ZNF70, INPPL1, POLR3GL, DST, CWC27, ZNF74, COL7A1, UCN2, MCOLN1, USP8, FAM199X, ATP6V0A1, GPR135, HNRNPH3, COX11, AGO2, AFTPH, ITM2B, P4HA2, SPATS2, SUZ12, CLSTN3, ACTR2, SLC15A4, RIOX1, ZBTB20, ABCB6, UBA1, CTSO, MAGED2, SYCP1, RNF26, PTEN, AP1G1, ACSL1, PLXNB2, ZSCAN9, RPS14, FOXF2, INO80D, CDK5RAP3, CYP2W1, ANKRD45, HYAL4, CSTF3, CACNA1A, EIF2B5, ARPC4-TTLL3, IFITM3, YIF1A, LONP1, PALM2AKAP2, DDIT4L, CAPN1, SCAMP3, LDLRAP1, USP40, ALDH7A1, SLC19A1, UBR4, LARP1, PI4KA, MED12, CNP, MYOF, ANKRD36, ANKZF1, KDM6A, YPEL5, CDPF1, CLN5, VPS25, APMAP, CDC42BPB, BAZ2A, ZNF33A, ZNF621, TOP1MT, KRT34, SNRPG, PSKH1, TAF13, RAB8A, TFEB, ASB18, DNAJB9, RFT1, ZXDC, IARS2, SETD4, DFFB, PMS2, BTG2, PMS1, LSM5, MADD, PRUNE2, BCAS4, NBPF3, TNIP2, DMTF1, RRM2B, CD9, OPA1, RAN, LRR1, BCL7B, DYNC1H1, DEPDC5, ZBTB4, H4C3, RABL2A, DLGAP4, CCNC, HMOX2, RFFL, TUBA1C, PLAAT4, BRD9, PTK2B, SHMT1, CWC25, CHD1, RNF24, SEC14L1, FAM229A, SLC17A4, CHAF1A, TRAPPC3L, GSTA2, PPIC, IFITM1, FADS2, SVEP1, HSP90AB1, SOX3, CARS1, ACBD7, CDCA7L, SEPTIN9, UBE3D, HNRNPL, ADA, MMP19, FCGRT, AKIRIN1, SEC23B, AK3, HARS2, KPNA6, SCRIB, FYTTD1, EPHX1, ZNF689, TLR3, DDX5, PAPOLG, CDK11A, CNPY2, UBTD2, UBXN7, ENPP2, ARL8A, PKD1, ARFRP1, ZKSCAN1, SHROOM4, ROMO1, SNAPC3, PLEKHA5, CASP7, CEP135, GOLPH3L, ZNF875, CETN2, SS18L2, DDX54, CDK6, PRDM4, LRPPRC, SETD1B, PUS7, ANAPC16, TBC1D13, FAM222A, HELLS, RAI1, TMEM258, ENTPD6, TMEM45A, SRSF1, RETNLB, MOSMO, ATF6B, PABPC4, EIF4ENIF1, ARMCX4, IFT74, APOBEC3F, CEBPB, USP33, FAABTP, HOXC9, DDX55, SMAD1, XPNPEP1, TNFAIP8, AKAP12, GAK, GALNT16, IPO9, YAF2, RBBP4, ZNF225, PLXNA4, ZDHHC20, NPC1, KRTAP19-5, ATAD3B, MLLT1, PITPNM1, PARP6, RNF31
Column: pone.0179583.s006.xlsx-RNA_BPF_at_10µM-Symbol

Genes (106): C1orf35, HAS1, DNAJB9, AHNAK, RCOR3, INHBB, SLC25A51, EXOC8, MYOF, ANAPC16, ARHGAP29, HUWE1, SCN8A, PTPN14, CDKN1B, HMGA2, IFITM1, LRRC37A2, NEK6, CHD1, NBPF10, KMT2D, COLEC11, CXCL2, ODF2L, HSPG2, SMARCA2, ZFHX4, MYO5A, STARD13, ZNF248, FLNB, ELAPOR2, LTBP1, ZFC3H1, ANKRD36, SRSF11, ALDH4A1, L2HGDH, FRMD4A, RILPL1, LRP1, AGO2, TPCN1, ATAD3B, PPIC, SERPINA3, GSG1, PABPC1, MTURN, SORD, CYP2W1, JDP2, GRK5, BEX1, SMOC2, SELENOW, UBE2H, TRPM7, XRCC3, UBR4, EPHX1, CA2, EP400, SET, HECTD4, PRPF40A, DST, MOSMO, CCNI, TPM3, ATP2B1, CPEB2, BNIP3L, GPR135, EBPL, ANKRD11, TFPI2, TARBP2, AAK1, FJX1, GPX3, YBX1, DYNC1H1, AHNAK2, KMT2A, FUT8, F3, KRT34, SLFN5, SLC16A12, FAM120A, ACAN, AKAP12, SSPN, CFLAR, HIPK2, RABGAP1L, EPS15, SPMIP6, CCDC149, SMG1, BRCC3, SPEN, PLEC, ANKRD36B
Column: pone.0179583.s007.xlsx-TableS3-GeneName
Caption: one miRNA (hsa-miR-4655-3p). Among these 161 probes, 33 were up-regulated and 128 were down-regulated (**S3 Table**)  List of differentially expressed probes deregulated for the three bisphenols A, F and S at 10 μM.Fold changes (FC) are actually log2 transformed fold changes, therefore if a FC is the probe is over-expressed in the tested condition compared to the control, whereas it is under-expressed when a FC is negative. Du column: D indicates the presence of a duplication: two different probes are tagging the same gene. Long intergenic non-coding RNAs data are displayed with a blue filling and small nucleolar RNAs data are displayed with a pink filling. Probes differentially expressed for both concentrations (10 nM and 10 μM) are displayed with a yellow filling.(XLSX)  Click here for additional data file

Genes (27): YWHAZ, ACTB, EMC7, PSMB2, TBP, RPLP0, TFRC, PPIB, UBC, PRKG1, GAPDH, GPI, VCP, PSMB4, CHMP2A, GUSB, PPIA, HPRT1, RPL15, REEP5, RAB7A, RPL13, SNRPD3, HMBS, B2M, POLR2A, IPO8
Column: pone.0179583.s008.xlsx-SuppTable4-Unnamed_0
Caption: expression for the three bisphenols at both doses and was chosen as housekeeping gene (**S4 Table**)  Differential analysis of housekeeping genes for the three bisphenols (A, F and S) at both concentrations (10 nM and 10 μM).The significant log2 fold changes along with the p-values are displayed. NS stands for non-significant. The highlighted housekeeping genes (pink background) show no differential expression in any condition compared to the control.(XLSX)  Click here for additional data file

Genes (11): HSPG2, CCNI, POLR2A, ANKRD11, SORD, INHBB, SET, PTPN14, KMT2A, RCOR3, ACAN
Column: pone.0179583.s009.xlsx-SuppTable5-Symbol
Caption: Table. Taqman qPCR analysis was performed using “best coverage” probes recommended by the manufacturer (**S5 Table**)  Taqman probes (mRNA and mirRNA) used in the qPCR.(XLSX)  Click here for additional data file

Genes (316): SPON1, SAT1, ADIPOQ, FABP5, CD9, FABP4, CIDEC, SLC7A5, SYPL2, APCDD1, CNN1, GYG2, CDKN1C, SELENBP1, ACP7, SYN2, TNXB, AOX1, ACSL5, PTGIR, VIT, IL13RA2, PDK4, CEMIP, STEAP4, TCF7, PTGER3, PLIN5, SELENOP, SMOC2, KRT34, SLC25A18, CARD10, TBC1D2, SRPX2, MOGAT1, PLIN4, ITGA7, MAOA, MEGF6, PPP1R1A, ADAMTS9, DPP4, ATP8B1, GALNT15, ATP1A2, ALDH1L1, TRIL, TSPAN10, DGAT2, FZD4, LPL, MCAM, CLMN, IGFBP2, ARNT2, PDE4D, GPM6B, AZGP1, MEI1, TEK, KIRREL3, ACSS2, SSTR1, NRG1, SLC44A1, ELOVL5, MT1X, HSD11B1, CYB5A, COL8A1, TNNT3, RNF150, CH25H, TMEM158, OSR2, NEURL1B, NR1H3, GLUL, TIMP4, PRKAR2B, LAIR1, PNPLA3, DPT, MMD, GDF15, CILP, ITGA11, ADAM19, PNPLA2, PCK1, CITED4, SAA2, ABCD2, CD302, SEMA3G, DHCR24, PIK3R1, POSTN, SYNJ2, SMYD3, CEBPA, ADH1B, AQP7, TM7SF2, ANGPTL4, PI16, INHBB, G0S2, ZBTB16, TSC22D3, PLIN1, SORT1, ACACB, CFD, AOC3, MRAP, PRRT4, PKD2L1, TF, PSG5, GREM2, AGT, IL6, PLEK2, PEAR1, AMIGO2, RERG, IFI30, FBN2, ENPP1, SACK1G, PALMD, GPAM, DUSP6, SYNE2, PKDCC, FMO2, PODXL, GPX3, CHRDL1, LY9, IL33R, TRARG1, ADH4, C6, SRPX, PDGFRL, DPYSL3, CRISPLD2, DIRAS1, PDE3B, SULF1, ASPN, THRSP, INHBA, ABI3BP, GRK3, KCNB1, AGTR1, LEP, FGF2, AKR1C3, DSP, SERPINF1, SPRY1, LPXN, SLC7A2, ANXA10, ADH1C, ABLIM2, TMT1A, TPM1, INMT, RGCC, SLC19A3, FKBP5, TRPC4, C6orf132, KCNMA1, AKR1C8, APOE, SORBS1, IGFBP6, COL8A2, KRT19, VEGFD, PLAAT3, ITIH1, AKR1C4, CSRP2, NKD2, RHBDF2, BDKRB1, TMEM170B, STAR, PRSS12, HSPA2, PLTP, PLA2G2A, FMO3, FAM167B, PRPS1L1, APOC1, CHI3L1, MAPK13, SBSPON, FRZB, ZBED3, GPC3, MALL, KRT18, HTR2B, DACT1, TOR4A, KLB, SCARA5, LOXL4, FADS1, OCIAD2, MGP, EVA1A, C14orf180, RAB3B, PER1, ISM1, IER3, ICAM1, CDO1, ITPR3, SMIM3, RASD1, RTN4RL1, GPD1, IFIT2, LGALS12, SHMT1, PPARG, MESP1, RAC3, IGF1, FASN, GHR, CLEC3B, CFB, RDH5, CHI3L2, FOXO1, SH2D4A, OXTR, TLE2, GLYCTK, IGF2, RASSF4, HPR, NRCAM, LIPE, PDE8B, CDON, TMEM200A, CCDC69, RIPOR3, ADIRF, MLXIPL, ADH1A, GPBAR1, RBP4, GREM1, CHST2, UCP2, MTARC1, ARL4C, CCDC192, PSG8, PRXL2A, SBSN, RETREG1, SEMA7A, STING1, LBP, MARCHF4, HADH, ACVR1C, ACSL1, AGPAT2, ANKRD37, ARMC9, CSAD, IGFBP5, CPNE7, IFI27, DMKN, NID1, IGFBP3, CNR1, ACSF2, SAA1, BEX1, HSPB7, EDNRB, SLC40A1, APOD, CLIC3, LACC1, PIK3C2B, PLXNA4, ANGPT1, SPARCL1, ADRA2A, PPP1R13L, LMO3, S1PR3, HP, CADM3, PDGFD, CDKN2C
Column: pone.0179583.s005.xlsx-A-mRNA_lncRNA-Symbol
Caption: a log2FC<-3 and 114 with a log2FC<-2 in differentiated adipocytes compared to undifferentiated adipocytes (**S1A Table**)  Probes with up-regulated or down-regulated expression for mRNA/lncRNA (Spreadsheet A) or miRNA (Spreadsheet B) in differentiated adipocytes.Fold changes are log2 transformed fold changes (log2FC) of the expression in differentiated adipocytes compared to undifferentiated pre-adipocytes (positive when the probe is over-expressed; negative when the probe is under-expressed). P-values are corrected for multiple testing using Benjamini and Hochberg’s method (false discovery rate<5%). Only probes with log2FC>2 or log2FC<-2 for mRNA (A) and log2FC>1 or log2FC<-1 for miRNA (B) are listed. Gene names (A) or miRNA symbols (B) have been determined with Ingenuity Pathway. D indicates the presence of a duplication: two different probes are tagging the same gene. Long non-coding RNA data are displayed with a blue filing. ID corresponds to the probe id.(XLSX)  Click here for additional data file

Genes (10): PTPN14, INHBB, ANKRD11, SORD, CCNI, HSPG2, RCOR3, SET, KMT2A, ACAN
Column: pone.0179583.s010.xlsx-SuppTable6-Unnamed_0
Caption: with the data from the microarray analysis for eight of the ten genes studied (**S6 Table**)  Comparison of the microarray analysis with the qPCR analysis.The ten genes that were differentially expressed in the microarray analysis for the three bisphenols (A, F and S) at both concentrations (10 nM and 10 μM) were analyzed. The log2 fold changes (positive when the probe is over-expressed; negative when the probe is under-expressed), along with the p-values are displayed for each technology.(XLSX)  Click here for additional data file

Paper: PMC5476258 (part 2 of 2)
